Paper: PMC7781584
Source: Rummagene, which extracts columns of genes from supplementary tables. Genes are given as human symbols even where the study used another organism, and not in the table's order.

Column: KGMI_A_1849997_SM5658.docx-1-Symbol
Caption: Supplemental Material  Click here for additional data file
Genes (23): CXCL10 CXCL9 GATA3 HIF1A HK1 IFNG IL10 IL12A IL17A IL2 IL4 IL6 MPO PDHA1 PKM PPARA RORC S100A9 TBX21 TGFB1 TLR2 TLR4 TNF

Column: KGMI_13_1849997.nxml--GENE
Caption: unstimulated blood of AB-CON and AB-FMT relative to CON-CON and CON-FMT on day 9 (**Table 1**)  Gene expression profile in ex vivo LPS-stimulated whole bloodCXCL9+CXCL10HIF1AHK1IFNGIL10IL12IL17PDHA1PKMRORCPPARATBX21TGFB1TLR2TLR4
Genes (15): CXCL10 CXCL9 HIF1A HK1 IFNG IL10 IL17A PDHA1 PKM PPARA RORC TBX21 TGFB1 TLR2 TLR4
